Paper: PMC4522661
Gene lists read by software from the paper's tables and supplementary files (Rummagene). Names were converted to human gene symbols, whatever the organism studied; row order is not kept.

Column: srep12668-s1.xls-dataset-Gene_Names
Caption: Supplementary Excel File
Genes (127): HNRNPUL2 SHMT2 NUDC CLTB NPM1 PGK1 SAFB IDH2 IDH3A SRSF7 DUT DLST DNAJB11 PDHA1 ILF3 EPPK1 DDX46 HSP90B1 UQCRC2 MDH2 GAR1 RRP15 NAP1L4 S100A10 KRT18 COLGALT1 PDIA4 H2BC15 TUFM FUS RPL8 HDGF EWSR1 PKM YWHAE HIBADH MCM4 GATD3 RPL7 ZNF207 LRWD1 H2AC13 ANXA2 G3BP1 FTH1 AHNAK PRKCSH ANXA1 EEF1D ITGB1 PLEC EMD PCK2 COX5A RBM4 RAB11FIP1 SLC25A5 HSPA5 AKAP12 RCN1 EZR ATP5F1B NDUFV2 SPTAN1 HSD17B10 LRRC59 DLD NAP1L1 IGF2BP3 ECHS1 NDUFB10 H2AZ1 LONP1 RPS13 HSP90AA1 SET SLC3A2 ALDH2 BAZ1B PFN1 P4HB SERPINH1 OSTC RPL17 MCM2 TXNL1 HNRNPA3 TIMM8A ALPP TPM4 JUP ANP32A HNRNPAB ATP2A2 CPD PDHB TIMM9 H1-4 CKAP4 HNRNPA1 CCT5 CHTOP BCLAF1 STIP1 DSG2 OPA1 PDIA6 PC TUBB EEF2 MYH9 TMED10 HSPH1 DLAT TIMM13 OXCT1 TARDBP CCDC86 SPTBN1 VIM ILF2 IKBIP LGALS1 SNRPD3 FUBP1 NFU1 SON
